Paper: PMC10164275
Source: Rummagene, which extracts columns of genes from supplementary tables. Genes are given as human symbols even where the study used another organism, and not in the table's order.

Column: sj-xlsx-1-ini-10.1177_17534259231162192.xlsx-Signifcantly_up-gene
Caption: sj-xlsx-1-ini-10.1177_17534259231162192 - Supplemental material for C/EBPβ deficiency enhances the keratinocyte innate immune response to direct activators of cytosolic pattern recognition receptors  Click here for additional data file
Genes (954): TXNDC2, GALNTL6, FLNA, SLC25A28, TNC, SPARC, TNFRSF11B, TUBB6, COXFA4L2, PPP1R15B, C4A, CFAP206, CEMIP2, SLC27A3, GSTM2, ERCC1, RNASEL, THSD7B, KRT5, FGF10, CCDC146, TMEM50B, IL33, IGSF8, ERBB4, RPL22, MARVELD1, ANXA3, TXN, AK4, CDH7, INO80E, TRIM56, FAM178B, GJB1, EPS8, TMPRSS15, SEMA3A, OAZ3, NKAIN2, ITGA5, FAM81A, NUDT4, LOXL2, TCIM, DTX3, CNTFR, FABP5, LRRTM4, RANBP6, HSPA8, CEBPG, RBP1, SRSF9, HSPE1, NUPR1, ITIH5, PPP5C, ADAMTS6, CACNA2D3, ZDHHC17, SNRPN, NRG3, ZFP1, DCXR, CXCL2, P4HA3, MFGE8, ANXA4, MTPN, PIGA, EGLN1, KCNJ2, RAP2B, CAVIN1, CSRP1, GJB2, OTULINL, MIGA1, AMZ1, SPRR2E, ERAP1, MAK16, TFRC, ATP6V1B2, CFAP299, ADAMTS9, MSN, FGFBP1, PMEPA1, HS6ST3, TSPAN33, EPHB4, LRP1B, RBM15, TGIF1, KCNIP2, KRTCAP3, TCP11, RRP12, UACA, TMEM140, HS3ST4, TNFRSF19, HELZ2, SCARA5, MAGED1, RNF114, SDC3, APEH, ADAMTS1, SLC12A4, HVCN1, KRT6B, AIRE, SERPINE1, DRAM1, HK2, FN1, PGLYRP3, SCN3A, MTMR11, SHFL, STARD10, SLC43A2, CLUH, SLFN5, SP100, MAOB, CPT1A, ZDHHC18, PML, DACH2, PPP1R3B, DPYD, CXCR2, ECHDC2, COL1A1, DAW1, TGFBI, BNC2, CCNO, EFCAB11, SFN, PGR, CCR2, GPR35, KRT14, SNAI2, EGLN3, TRIM14, IRX4, ZFP62, DDX60, MRFAP1, RNF19B, TUG1, CEP19, ITM2C, SNX10, KIF17, HIF1A, TRIM21, KCNJ15, PRSS53, MILR1, COL7A1, CD40, CLIC4, CEMIP, TMEM177, MMRN1, CNTNAP2, RUVBL2, ADAM12, CNFN, SLC7A5, INHBA, HINFP, IRF4, LRP12, ADAR, P2RY14, ZCCHC12, TRMT13, TMPO, FCGBP, BOD1, TWSG1, ETV1, DKK3, SMOX, LDLRAD4, LRRC8B, UBE2L6, IL1RAPL1, PPP4R4, SYTL5, STX16, LY6S, LAMB3, ALCAM, MAP2K1, TRAK2, TCF7L1, ARPC1B, LRRC4, AVPI1, PDE1A, CAPS2, CSF1R, PSMB10, CNDP2, ACOD1, SET, ITGB1, MRPL36, GNE, ZCWPW1, PSMB9, DHX58, FAM167A, GCKR, WDR91, PKM, CIB2, FGFBP3, TAP2, ARHGDIB, ASTN1, TCIRG1, LRAT, UCN2, DAB1, FOSL1, BAG3, RSAD2, TPCN2, EPHA3, IFI35, COL17A1, ROR1, CENPX, MGAT4C, HMCN1, TMSB4X, TIGD3, ZMYND15, BMPR1B, BMP7, HS3ST3B1, TTC9C, PTCD2, TBX1, SPRR2F, ITGA3, HPSE2, IGF2BP1, EPHA6, RTP4, AKNAD1, RNASE4, JAK2, NYAP2, PBX2, GPC1, PODN, KRAS, PLEKHB2, CCL22, CARD9, KIF26B, NOLC1, ASB15, CHDH, HIRIP3, AGL, SLC35F6, NUS1, CNTN5, TNFRSF18, NRXN1, CMTM3, SERPINB10, RELN, PLAC8, FCHSD1, GPX2, VWC2L, CHCHD1, IL1RAPL2, KIF23, BCL3, PI15, RNF152, NCEH1, FAM162A, KRT79, COL9A3, ZBP1, DCHS2, ANGPTL2, PHGDH, CARD10, VEGFA, MRPS27, USH2A, TIMP3, HBEGF, SRM, LIMCH1, RASL11B, CEP55, TAGAP, GLRA3, SPSB1, RNFT2, HSPA2, TSPAN15, SHISA5, NSG2, CAPRIN1, POLR1B, PRKAB2, CNGB3, GALNT6, PARP12, TINAGL1, NAA50, MALL, RFC2, MEIOB, BST2, HAP1, PKP1, VIM, TMPRSS11B, FGF3, DLK2, ATP11B, OAS2, PSTPIP1, GPER1, ARID5A, HPGDS, PEBP1, NTRK3, ADGRB2, TPI1, POSTN, SPRR1A, LRRC2, IFIT3, NBL1, SOCS5, CASP12, GDPD5, STAT2, TNFAIP3, LSAMP, GPC5, SERPINA9, IRF9, MX2, GSTM1, PHLDA3, PLAU, NPTX2, CFAP47, GAPDH, EHMT2, GRIN2C, IGSF3, IL6ST, HMGN1, NCKAP5, MRPS2, CDH18, AGMAT, ETV5, NDRG1, SSBP4, SKA3, ZFP57, HSPA1B, CSF2RA, MX1, NT5DC2, CREB5, IGSF9B, SLC35F1, PIK3R6, KCNH1, KBTBD13, NANOS3, EPM2AIP1, COMP, SKAP2, OPCML, RNF183, PITPNM3, MAT2A, EFNB3, FNDC3A, ERF, INCENP, SPRR2G, ATF3, CCDC73, GPX1, ANXA1, FPGS, AJUBA, CD63, ACKR3, CNTN6, NDST4, SPINK4, DCSTAMP, SELL, ADGRE5, CAV1, PSME1, RAB31, TSPO, DCC, COL23A1, CDC20, TDRD7, OAS3, HSPA1A, RGS12, CALU, NCF2, DUSP7, MTHFR, XDH, FSCN1, TRDN, CAPN2, COL1A2, PLEK2, CGAS, ANKK1, CNTN4, STMN1, TANC2, NUDT11, HNRNPH1, SLC44A1, SPATA2, C1QTNF12, HEATR1, RTCA, TSR1, ADAD1, FKBP1A, ISG15, PRAMEF12, CXADR, SDC1, KRT16, FBLN1, PYY, KLC2, LGALS9, LRFN5, AK2, CD84, RASGRF2, LINGO2, CCL8, TAGLN2, YPEL1, LARGE2, MKRN2OS, ACSS3, ADAM10, WIF1, ADAM15, HDAC6, P2RX5, S100A10, BZW1, YBX1, PSMB8, MALRD1, MMP16, GBP2, TOR1AIP2, ITGAX, RRAS2, TTYH3, CFL1, SPAG16, GALNT13, EXTL3, CYP7B1, CLIC1, LCE3B, UBA7, SLC2A1, ATP8B2, PTPRD, CACNA2D1, COMTD1, SLC25A48, ITGBL1, RIN1, NEURL1B, BNC1, GRM8, OASL, PLBD1, UMPS, SV2C, ANGPTL4, TENM3, CAPNS1, ARHGAP11A, MRI1, NPHP1, AGBL1, ICOSLG, MMP13, PAPSS2, GAS1, P2RX2, RHOB, KCNJ14, NME7, MUC16, DTYMK, PSAT1, RIGI, SP110, IDH1, NAT14, LCE3A, PLSCR3, INHBB, GFUS, BRINP3, KHDRBS2, STK25, OSBPL8, LAMA2, GABRA2, SYMPK, CSRP2, TBC1D4, MYOF, JAKMIP2, ZMYM3, PDLIM7, NT5C, ALDH1A3, LRRC45, HAS3, LIMD1, ZBTB11, DDR2, PCDH9, BHLHE40, GBP7, PFKP, TEX11, PSMF1, TNFSF10, SPOCK3, SYNPO, TUBA4A, SMARCE1, CRABP2, FAM110C, SOCS3, HPGD, SLC2A13, ADAP1, AQP3, CACNB2, PPFIA2, IRGM, LY75, MTAP, DGKZ, ADM, SCIN, CD44, PKHD1L1, TLE5, TSPAN3, NUCLEOLIN, PSME2, GRIP1, FZD7, EXOSC5, ANTXR2, ITGA7, DGKA, ADAM8, NAF1, PCDH15, SRSF1, VWA2, EPHA5, DTX3L, ZMAT4, SAMHD1, STAT1, EEIG2, FXYD4, KPNB1, ACOT7, KAT2A, EML1, DUT, SAMD9L, CCL5, KCNS3, MYG1, STXBP5L, MAFB, KYAT1, VCL, SNRPB, PLCB4, TRMT10C, EDIL3, KCNIP4, SACK1A, SPRR2D, CDHR1, MLIP, PGK1, ZC3HAV1, SERINC2, AK1, LTC4S, SYT12, B3GALT1, NOX3, THBS2, CMTR1, MACF1, SAMSN1, MMP9, RILPL1, PBK, FHL2, OPRM1, FRMD8, DOK3, NR4A1, CD86, RGS17, LPGAT1, ADGRB3, GAB2, FOXP2, XKR4, DLGAP1, DUOX1, RABGAP1L, MARCKS, NEBL, GBX1, TSNAX, GRID2, SPATS2L, SPRR1B, OTUD7A, DAP, NDST3, ICAM1, POLR1D, RIPPLY3, KCNC4, NDE1, COL3A1, MLLT6, CSMD3, SULF2, AP1M1, ZPBP, PREX1, KLHL21, RIT2, ETHE1, POGLUT1, CYSTM1, GSTO1, PLCG2, SCUBE2, MDGA2, CXCL14, ARHGEF16, SERPINH1, COX7A1, OTOGL, TRIM59, GCH1, LGALS3BP, SGCZ, CLCA1, SRSF7, IFI44, PARP8, FLT1, PAPPA2, PLA2G4D, IFIT1, ATP1B1, GLRA2, STAB1, MATN4, VDAC2, PTPRB, SAT1, KCNN2, SIL1, IGSF10, XIRP2, GRIK2, GDNF, SLC4A8, XAF1, SEC14L2, SIGMAR1, EPHX4, CPQ, ESR1, RALYL, MPP2, PCDH11X, NONO, MPP1, PRDM6, SLC39A8, DUOXA1, ITPK1, OGFR, TNK1, SLC66A3, SCNN1G, PHLDA1, SOX9, RALB, PRKAR2B, LMNA, PCNP, SELENOP, BRI3BP, GABRB2, RNF213, SNTG1, ARC, ACTR6, EIF2AK2, ZBTB10, SHMT1, RBMS3, SAV1, ABCG2, TOMM40L, SHMT2, LTB4R, SPACA6, PNRC2, FAM171A2, LTBR, HERC6, AGRN, IFIT2, KLHL42, EPHB2, BOK, E2F8, PPIC, KRT6A, PTGES, LIFR, USP18, CCDC97, MDFI, RPTN, TGFB1, ITGA6, NFKBIE, SFRP1, DCLK1, ITGB4, KDELR3, IER5L, BAG1, NINJ1, BNIP3, SAMD4A, NMI, SLC35A1, CADM2, CCL7, PTS, CACNA1B, ST18, IL24, PIGM, UNG, PLEK, PDE4DIP, IL7R, SMOC2, CNKSR2, MAP3K14, DEGS2, PKD2, SELENOW, NSMCE1, MAGI2, THBS1, SLC1A4, CHRDL1, PFKFB3, ZBTB32, HACD4, EYA4, GABRB1, EIF2S1, GRM7, TMEM185A, CSF2RB, NLGN1, FAM3B, CTNNA2, ANKRD37, SLCO2A1, CCNL2, EGFLAM, ADARB1, CDC42SE1, KLHL29, IVNS1ABP, FAP, CRIPTO, GSAP, IMPDH2, PLXNC1, MAZ, MBD2, EBNA1BP2, SNX5, PPP1R18, TCF23, CFTR, PARP9, WNT2, PXDN, MCF2, MRPL12, DMD, NPY, NUDT5, BMP1, CAV2, PMAIP1, BCAM, DDX39A, CHST2, PRRG1, GP6, DDX24, PRKCZ, PAK5, OSMR, CD53, S1PR3, ALDH18A1, MKI67, BCL2L15, SCTR, CAPG, PAK6, APRT, SAMD12, BLZF1, SYK, MITD1, PTCHD3, RFNG, KRT17, ARHGAP21, WNT10A, STAC2, CPEB1, SMIM3, SLC25A17, P2RY1, CARHSP1, MAGEB18, FAT2, WNT9A, BMPER, SDHD, OTUD7B, WNK2, IL4R, CCDC187, TNXB, RGS7, ID1, ODC1, WHRN, SLC9A5, FOSB, ATP1A1, CBR3, SLCO4A1, SNN, IFITM3, CNBD1, NR4A3, NAGA, PPP2R2C, CIAO2A, CASQ2, IFI27, CNBP, ECE1, PTPMT1, SLC39A1, BUB1B, RNPEP, RBM43, STOM, EGLN2, TCAF2, MAGI3, ACCSL, PTHLH, BMI1, SYTL4, LAMC2, CYSLTR1, CCDC86, CD81, CLCA2, EXT1, PARP14, EMC9, HAPLN1, OSGIN2, CSMD1, CHGA, RPAIN

Column: sj-xlsx-1-ini-10.1177_17534259231162192.xlsx-Significantly_down-Unnamed_7
Genes (1116): STK32B, FCHSD2, SLC31A1, RBM27, SORBS1, LRCH1, PIM2, MAOA, ACACB, PLCD3, NHEJ1, VEZT, HSD17B14, MPO, MINPP1, KRTDAP, IRAK2, PAQR8, ITFG1, LUC7L3, TNNT2, GOLGA4, GAREM1, GABPB2, PON2, DLG3, MAP3K3, MST1, RDX, IL1R2, DDHD1, LPL, SENP5, SLC9A9, TXK, PEBP4, KAZALD1, EPHB3, TJP2, PLEKHA2, AACS, MAPK3, EIF4H, RTN3, ABCC1, MYO6, MT-ND6, STAG2, ZSWIM3, GABARAPL2, NECTIN3, ELOVL7, PAQR7, RARG, CEACAM3, PALM, KRTAP5-4, TRPV1, SPNS2, SLC16A13, TRAF6, DLG2, MAPK8, UCHL3, LMBR1L, ACER1, SMPD1, DHRS7, ADGRA3, TMEM229B, DEFB114, BCKDHB, KRTAP7-1, CYB5R4, LAD1, CNN3, ARHGAP40, PEX3, PCBD1, PNKD, KRTAP22-2, CLEC16A, APPL2, C1QTNF7, SLC11A2, SLC38A3, SLC5A1, MAD2L2, EXPH5, LATS2, PON3, YPEL2, SLC5A8, SYT11, MDFIC, CISD2, ARHGAP29, SSB, SLC9A3, ATP1A2, SCPEP1, KRT27, LYPD6B, PLA2G2E, EGR3, HSD17B12, MPPED2, NDFIP1, RORA, TOB2, SLC39A11, ATG3, MAPKAPK2, CTR9, TMEM231, LHPP, HEXB, SLC36A1, TMEM141, SCD, TMEM132B, PMS1, RNF125, MAN1A2, MICAL2, DEXI, RNF121, LCK, GSK3B, WDR20, IP6K2, PI4KA, KRTAP19-4, TAS1R3, KIF2A, CSNK1E, GPR160, TPM1, SETD3, AGFG2, TSPEAR, YPEL4, KRTAP3-1, RAPGEF4, PLB1, COA8, BTG3, KRTAP8-1, PLEKHM3, ARAP1, RNF130, TSC22D4, CCDC136, NDFIP2, GDI2, TM4SF1, LSR, ATOSA, HDAC5, WBP2, BAMBI, ANO9, CDCA8, EIF4EBP2, BFSP1, NFIX, ZDHHC9, RDH12, PDZK1IP1, TMEM41A, TLCD1, KIF13B, TRIB1, MAP4, INSIG2, NINL, TOM1, VAV3, MOB2, EPAS1, AGAP1, TLE4, BICRAL, PTPRK, TMX4, RETREG1, DOT1L, ENTPD5, H4C8, KRTAP4-2, LONRF3, SLC6A14, SYTL2, EML4, HOOK1, PDZD7, RASSF3, KRT72, RAPGEF5, IFNLR1, TRAT1, PLK2, YPEL3, ROBO1, ALOXE3, NPC1, EPDR1, CERS4, SRRM1, POU2F3, IDE, NOS1AP, CDK19, IL1RAP, ABR, TAFA5, KPNA1, TMCC3, VGLL4, RICTOR, INPP5K, TPRA1, KRTAP4-1, ANKRD6, DAB2IP, LNX1, DCUN1D1, HDAC8, FRMPD1, FAR2, FLRT1, IL31RA, PCDH7, HMOX2, TBC1D2B, TBC1D20, MARK1, TTC9, BAZ1A, SFI1, SORT1, DNASE2, CTDSPL, TANC1, RGMA, SUPT7L, ZSWIM6, KRTAP17-1, BRPF3, SLC46A2, GRAMD4, PDXDC1, USP34, TSC22D2, SNX29, TMEM132A, UBE4B, NSMCE2, H4C4, RHBDF2, MOSPD2, OTOP2, TRIM2, IQSEC2, ALG14, HEPHL1, LDAH, KRTAP3-2, DOCK4, TEX264, KRT75, ATL3, PHLPP1, SYNM, DUSP5, UBE2E2, MAPRE2, NEO1, SIGIRR, FNBP1, THBS3, CDKN2C, CTNS, CRYBG2, KRTAP26-1, FBXO45, DCT, LCE1D, TYR, HOXB4, LYPD1, DUSP18, REEP1, TMCC1, ADD1, TOX, HSD17B2, ENHO, CDC42EP3, PPFIA4, MED31, RAB44, FLG, DNAJA4, PRKCH, CDSN, FANCB, FAM241B, SLCO3A1, DEGS1, PLSCR4, CELSR3, KRT71, SAR1B, NCKIPSD, CGNL1, SNAP47, ARHGAP30, PANK1, PXMP4, SDCBP2, TGFBR3, PRKAR2A, MYO1D, CRNN, CFLAR, UBE2R2, TBC1D23, CRLF3, IL15, SLC7A6OS, SCN8A, PRRC1, CLCN5, MPRIP, MAP7, FAN1, CMTM8, PRSS38, SRPK2, CAPN15, EPCAM, CCR4, PDE2A, SCFD1, PLPP3, GPRC5A, ZFAND1, ID4, RNF167, FAABTP, SYNCRIP, NFE2L3, PHTF1, HSPB1, LCE1E, CLN8, UBTD1, SLIT3, UBQLN1, MT-ND4, MAP1LC3A, ARMH3, ASAP3, RAB11FIP1, GGCT, ATAD2B, CD36, SGMS1, CYSRT1, TMEM278, GRIN2D, PRKAG2, KDM2B, TSHZ2, MAP2, RO60, ZBTB7C, PIK3C2B, PRCP, CREBBP, KDM5A, CCDC69, IL18, GAL3ST1, SMG6, CALM2, TXNRD2, ITK, ENDOD1, FCHO1, STPG1, PPP1R12A, KRTAP9-3, ARHGEF5, ANKS1A, CLSTN3, RANBP9, SLC22A23, SPTLC1, SEC14L4, TLR5, PAG1, KRT34, PPP2R1A, TSPAN7, AKAP13, KRTAP4-4, MTMR3, PPP1R10, NGEF, NLK, DSC1, PDSS1, ABCA12, TENT5B, SGPP2, PDE5A, CCDC63, AGPAT4, SMARCA2, PRXL2B, HACL1, SLC39A2, UBE2F, ABTB2, TTC7A, RRAGD, FKBP5, ATP7A, USP54, FLRT3, PTPN14, UFL1, TGFA, CEBPB, PKIG, CAPN9, BCO1, ELOVL1, CHD2, MTMR12, CGRRF1, MORN1, CPE, PLEKHG2, BLM, LIPN, NR1D1, FDFT1, ATP6V1C2, RNASE1, CGN, FGD5, TBC1D1, KRT23, USP46, MAPK12, KRTAP21-1, KRTAP1-5, TXNDC12, FIBP, ROMO1, FGFR2, SLC28A3, ECHDC1, MGLL, KRTAP2-4, EHD3, GPRIN2, TRIP4, CRYBG1, ITPRID2, MARK2, DGAT2, IFRD1, LRRC15, BACH2, SLC52A3, CYP17A1, PGM1, C2CD2, FAF1, COL4A6, NXN, CLIC3, DAPL1, KRTAP19-3, ATP2C1, SLC5A9, NECTIN2, QTMAN, NUDT17, PACSIN2, FA2H, TMEM43, PLEKHA5, ANO10, RABL6, ACOXL, TEAD4, ADIG, CISD1, GDE1, RCBTB2, TEC, SACK1E, CAT, ATP6V0A1, KCNIP1, AMBRA1, MAB21L4, ARHGEF37, MT-CO1, CASZ1, MTA3, TMEM109, FBP1, AMOTL1, HSBP1L1, SPHK1, GULP1, FADS6, COXFA4, SYBU, THBD, DDI2, TUFT1, ZBTB16, PIR, STRIP1, TANK, VPS37B, IL10RB, KRTAP5-1, ANO8, CHD7, CRYL1, CRYBG3, COX4I2, SCGB1A1, SMAGP, CRCT1, SRCIN1, INPP5B, PMVK, ANKRD12, SYNGR1, NMNAT2, BCL2, USP2, LCE1C, PSTPIP2, ELOVL4, GLRX, PCMTD1, SEC62, NCOA1, RAB11FIP4, UBD, CREBRF, KCNJ12, EMP2, CTTNBP2, RGCC, PPP1R15A, SYNE1, INTU, HOOK3, BICDL1, ACADM, PANX3, FETUB, ZBTB43, SEBOX, PGD, OSBPL11, FYCO1, LRRC31, GLUL, KRTAP19-5, PHKB, SLURP1, SGK1, HARS1, PRRG2, CALCOCO1, KRTAP4-6, NUAK1, PLA2G7, ORM1, H1-2, EPN2, WIPF2, THEMIS, UNC13B, ADH7, TBX6, ENTREP1, PRICKLE1, MAPK11, HMGCR, PEX13, MSRB3, MITF, SLC26A2, CSRNP2, SUCO, PPFIA3, PLD1, CD247, UNC93A, PDZD2, TCF7, GRAMD1B, TMED2, CDH4, EMC2, EXOC6B, CCDC120, ACVR2A, TSEN34, FBXO31, POLR3F, MALT1, IL1RN, IFT20, SLC30A1, KRT39, ZC3H13, MICU2, SH3RF2, ARRDC2, LRP10, ZHX3, HSF2, CHAC1, TTPAL, EIF4E, PDGFB, KCTD12, AUTS2, KRT25, KCTD5, ATP9A, LCE1F, MXI1, TRPV6, DBP, PEDS1, KRT28, SLC12A2, EPS8L2, PLCD4, GGH, ATP2B4, STK10, TNFAIP1, RPS6KA5, TTLL5, HSD17B7, POGK, PLXDC1, NCOR1, AR, RNF208, ASAH1, RPS6KA3, ASAH2, SLC25A1, TK2, GAS7, NT5C3A, GADD45A, SLA2, LCE1B, GTPBP2, SENP2, PFKFB2, CRYBA4, DHCR24, PHYH, MT-CYB, LGR6, SUSD6, RNF214, FAM25C, USP36, TMEM120B, FKBP9, CTNNBIP1, GTPBP4, KRTAP3-3, DOP1B, FRMD6, DCLRE1C, PCSK6, IRAG2, NRBP1, AP1S3, CMSS1, IKZF1, MEGF10, SLC40A1, FRG1, RDH11, TSPAN8, TACSTD2, FURIN, LONP2, NCOA2, DENND1B, ISM1, RMDN1, IRS1, PIK3CD, SDR9C7, RGP1, SRGAP2, RNF227, STK24, ARL13A, TMEM50A, TECR, FAM114A2, ANO7, DVL3, PHF14, PINK1, TRPM6, RFFL, ATG9B, AIM2, TMPRSS11F, LAPTM4B, MRPL14, HYAL4, TRIM72, THOC2, STAMBP, SNX9, MFSD12, MCC, TACC2, TNFSF15, SOAT1, CHRNB4, WDR26, TLE3, RNF39, LACTB, SETBP1, MANSC1, HACD2, PTPN21, ARHGEF10, RIC1, ABHD17C, RBM33, ALDH3A2, ARMC5, ARHGEF11, TULP4, SUSD2, SLC37A1, ZFAND6, PLSCR1, KCNMA1, PPA1, ETV3, RABAC1, URGCP, DGKI, TNFSF8, TLR2, SPINK5, SYNJ2, CRYM, PHF24, STARD5, EMB, TEX14, TCP11L2, TLCD3B, ATP13A5, USP6NL, SRGAP1, HDGF, TMEM127, GPAT3, TIFA, SPIRE1, MT-ND2, MYCBP2, ABCA4, LYST, CTSE, SERPINA12, ARHGAP26, MYO10, RTCB, S100A7A, SHROOM3, PPFIBP2, CDK8, CPLANE1, GNG13, FER, PLXDC2, GSG1L, CLDN23, LRRC9, SNTB1, SRPK1, ELOVL3, WFDC12, MSMO1, APOD, LIPH, PRR12, RSBN1L, SH3BP5L, KDM6B, BTD, MAP1B, SKAP1, KRT84, TMEM62, ARHGAP23, MIGA2, PLEKHN1, TNFAIP8, MYO5B, NSDHL, HPDL, XPO5, GLB1, GFOD2, CENPI, PAPLN, HDAC7, SUMO2, ACAD10, MAF, IL20RB, BTBD9, ZFAND3, ASXL2, BRD1, ELMOD1, TBC1D14, LGR4, MID2, TCHHL1, KRTAP6-2, MBNL3, STARD4, NUMB, BCAS1, CAMTA1, CDR2, ELOVL6, NEK1, GHR, LZTS2, IGF1R, COBL, RNF222, RBM47, OSBP2, TEF, EXOC6, RPS18, ANKRD11, ARHGAP32, TTC19, PIEZO1, NOX1, PRRT1, MXD4, KRTAP4-16, ERG28, HSPA13, LMO7, LDAF1, ARIH1, TMEM229A, RHBDD1, KRTAP4-7, ZRANB1, DOCK1, TTI1, GNG4, RNF103, WFDC5, KRTAP9-1, GCHFR, SERPINB7, VPS8, PEPD, STARD7, LRRC75B, GAN, PDE1B, RAI14, PLA2G3, FGD6, STX6, IL36B, TCHH, KLHDC9, MT-ND1, LRIG2, CHP1, LRRC28, MVD, EEF2K, PNPLA5, UBE2H, GP1BB, BMP2, GNG12, SLC38A9, KLRD1, TEAD1, PDCD4, MYO1B, SPRY2, PAPPA, EPHB1, LYNX1, MAST3, DSCAM, PSTK, CBX7, TESC, ARHGEF26, KRT82, PEX14, LCMT1, FLNC, GATA3, RSBN1, ATOH8, TSTD1, TM4SF4, FLACC1, SREBF2, RHBG, PIK3R1, GPATCH8, ETV6, GJB5, ABCA5, KLK11, PPARG, TGM6, TMEM164, DGAT2L6, BAZ2A, GPHN, HRNR, ARNT2, TMEM170B, PLPPR2, HEATR6, SLC27A6, SPAG1, PAFAH2, SUN2, PADI1, AMOTL2, TIAM1, INSIG1, ARHGAP10, ARHGEF10L, TMEM131, RP9, PTK6, RASSF7, SLC46A1, PPP1R13B, RCSD1, CX3CR1, RASSF5, RHBDL3, ALKBH6, KRTAP19-2, TRIM58, ARID5B, KRTAP10-4, ACSL1, BSDC1, ARHGAP44, CNST, MT-ND5, CTSA, HPSE, LRSAM1, IL36A, ARL4C, P2RY4, IDI2, AP3B1, CHIT1, EML5, TMED3, KRTAP13-1, DSCC1, RMND5A, ASCC2, PIK3CB, EPS8L1, PSMC1, DHCR7, CYLD, ARID4A, WWC1, PPARA, SLC15A1, KRT26, CRISP1, WDR53, SOX30, PTRH1, ATG2A, IL38, ACOX3, SSBP3, KRTAP6-1, MCU, ABHD12B, RNF13, RTN4RL1, UTRN, SLX1B, FAM89A, BMAL1, PLPP6, ACBD3, KRTAP19-1, RAPGEF1, DIS3L2, GPAM, ATP6V0E1, IL36RN, SIPA1L3, ANKRD44, CPTP, THEM5, PLPP1, SERPINB13, ABCA3, HECTD1, ZBTB34, OSBPL1A, CD3E, SDR16C5, NLRC3, BCL2L1, COL27A1, KDM4B, NRDC, EBP, ZFYVE28, OLAH, KRCC1, HAL, TMPRSS7, KCND2, MBOAT2, CNTN1, BTG2, DMKN, ZSWIM1, PNISR, ARSA, CARNS1, ANKRD55, BRD4, ST8SIA6, DSTYK, ATP8A1, CDK12, FAM219A, QSOX1, ADGRF4, FOXO3, KIFC3, SHISA7, IRAK3, TMEM63A, STK4, MBP, LPCAT2, ACACA, CHST3, ADIPOR2, MTM1, FABP4, SH3GL2, ANKRD13C, SLC27A4, AWAT1, ARHGAP5, RARRES1, HIPK2, UNK, MOSPD1, DAAM1, MICU1, CLASP1, SLC16A1, TTLL2, KRTAP20-2, BPIFC
